Source: Rummagene, which extracts columns of genes from supplementary tables. Genes are given as human symbols even where the study used another organism, and not in the table's order.

Genes (12): ACAT1, GAPDH, HMGCR, IDI1, SREBF1, SREBF2, STAT1, STAT3, STAT5A, STAT5B, TEAD4, YAP1
Column: 42003_2025_8740_MOESM2_ESM.pdf-4-TARGET_GENE

Genes (9): ACAT1, GAPDH, HMGCR, HMGCS1, IDI1, MYC, RUNX1, STAT1, YAP1
Column: 42003_2025_8740_MOESM5_ESM.xlsx-Suppl_Fig_3-Unnamed_16; 42003_2025_8740_MOESM5_ESM.xlsx-Suppl_Fig_3-Unnamed_26; 42003_2025_8740_MOESM5_ESM.xlsx-Suppl_Fig_3-Unnamed_41

Genes (8): ACAT1, HMGCR, HMGCS1, IDI1, MYC, RUNX1, STAT1, YAP1
Column: 42003_2025_8740_MOESM5_ESM.xlsx-Suppl_Fig_3-Unnamed_31

Paper: PMC12378792
